Paper: PMC3657330
Gene lists read by software from the paper's tables and supplementary files (Rummagene). Names were converted to human gene symbols, whatever the organism studied; row order is not kept.

Column: v1.xml-Table_I-Gene
Genes (8): COL1A1, GAPDH, IP6K1, IP6K2, IP6K3, PLCG1, PLCG2, RPL13
